Gene lists read by software from the paper's tables and supplementary files (Rummagene). Names were converted to human gene symbols, whatever the organism studied; row order is not kept.

Genes (22): ADA2, CALHM6, DOCK8, FOSB, GRM3, HLA-B, HLA-C, HLA-DRB1, HLA-F, IL2RG, ITGA3, KCNT2, KCTD15, L3MBTL1, PRF1, PSMB10, PSMB8, SERPING1, SRPX2, TAP1, TAP2, TLNRD1
Column: supp_mdw291_mdw291supp_table1.docx-0-Gene_symbol
Caption: Supplementary Data

Paper: PMC5035794
